Paper: PMC6524824
Gene lists read by software from the paper's tables and supplementary files (Rummagene). Names were converted to human gene symbols, whatever the organism studied; row order is not kept.

Column: pone.0217196.s007.xlsx-DaPars-S4_Table_Correlation_and_odds_ratio_results_for_53_cell_type-specific_gene_signatures
Caption: associated with shorter 3’UTR usage and over-expression specific to each cell type (Fig 5A, **S4 Table**)  Correlation and odds ratio results for 53 cell type-specific gene signatures.(XLSX)  Click here for additional data file
Genes (52): ACTB ACTG1 ALDOA ARPC2 ATP6V0E1 B2M BRK1 CFL1 CHCHD2 CLIC1 CLK1 CSNK1A1 CTSB DDX5 EIF2S1 EIF4A2 FKBP1A GABARAP GFUS GGCT GPBP1L1 GSPT1 H3-3A HLA-A HNRNPA1 HNRNPK HSP90AA1 HSP90AB1 LAP3 LTV1 MMADHC MYL12B NME1 NR4A1 PABPC1 PFN1 PSMC2 RHOA RPL23A SET SH3BGRL3 SNAP23 SOD1 SUMO2 TAF9 TMEM126B TMEM59 TSC22D1 UBB WAC YWHAZ ZNF706
